Paper: PMC5762392
Gene lists read by software from the paper's tables and supplementary files (Rummagene). Names were converted to human gene symbols, whatever the organism studied; row order is not kept.

Column: NIHMS914739-supplement-1.docx-1-Unnamed_1
Caption: we solved the crystal structure of UbvG08 bound to the 53BP1 Tudor domain (see **Supplementary Table 1**)
Genes (30): ARFGAP2, CAPZA2, CFAP43, CFL1, DLEC1, FMR1, GSPT1, H2BC21, INTS3, KDM5B, KRT6A, MGA, MYCBP, NAP1L1, PHB1, RAB34, RBMXL1, RERGL, RPL10, RPL17, RPL24, RPL29, RPL8, RPS24, RPS29, TP53BP1, TRIOBP, TTC12, TXNDC12, VPS13C
